Paper: PMC10113330
Gene lists read by software from the paper's tables and supplementary files (Rummagene). Names were converted to human gene symbols, whatever the organism studied; row order is not kept.

Column: 41389_2023_466_MOESM3_ESM.xlsx-Sheet1-Supplementary_table_S3_Univariate_Cox_regression_analysis_of_PFS_or_OS_with_individual_gene_copy_number_variations_at_baseline
Caption: CNVs were found to be significantly associated with these endpoints (Supplemental Tables S2 and **S3**)  Supplemental table S3
Genes (56): SOX2 BPTF ZNF217 CDK4 PRKG1 MLXIPL CDK2 BRAF PIK3CA PAF1 HIPK2 CCNE1 LRP6 E2F3 CDK6 MET HES3 BCL2L1 CDK8 WTIP TEAD4 MECOM ERBB2 NOTCH1 PHF12 CUL1 IRS2 INTS4 PAX8 CRB3 EGFR PARP10 DEPTOR MDM4 KDM5A CCND2 RECQL4 NSD1 E2F1 FGFR4 HES2 CBX8 FAT3 CCND1 CDK12 MYC TEAD2 TAOK2 AURKA LRP5 HES5 KDM2A NFE2L2 AKT1S1 WWTR1 MCL1

Column: 41389_2023_466_MOESM2_ESM.xlsx-Sheet1-Supplementary_table_S2_Univariate_Cox_regression_analysis_of_PFS_or_OS_with_individual_gene_mutation_at_baseline
Caption: some gene CNVs were found to be significantly associated with these endpoints (Supplemental Tables **S2**)  Supplemental table S2
Genes (17): HMCN1 ALK LRP1B IRS2 AR TGFBR2 ABCB1 KSR2 PKHD1 SETDB1 KIT GNAS DCHS1 PREX2 PEG3 FAT3 TP53
